Paper: PMC4981874
Source: Rummagene, which extracts columns of genes from supplementary tables. Genes are given as human symbols even where the study used another organism, and not in the table's order.

Column: onc2015493x3.xls-Tabelle1-Table_S1_Mass_spectrometry_approach_identifies_a_list_of_putative_CARMA1_interaction_partners
Caption: Click here for additional data file
Genes (23): APC, AXIN1, CARD11, CEP170, CSNK2A1, CSNK2A2, CSNK2B, CTNNB1, FAM91A1, GAPVD1, GSK3A, GSK3B, HMMR, HSPD1, JUP, PGAM5, SACK1D, SACK1G, USP7, USP9X, WDR11, WDR62, ZNF318

Column: onc2015493x3.xls-Tabelle1-Unnamed_1
Caption: Click here for additional data file
Genes (34): APC, AXIN1, BCL6, CARD11, CARMIL2, CEP170, CSNK1A1, CSNK2A1, CSNK2A2, CSNK2B, CTNNB1, DYNLL1, FAM91A1, GAPVD1, GSK3A, GSK3B, HMMR, HSPD1, JUP, KLHL7, MAP4K1, PGAM5, PLG, PSMD4, SACK1D, SACK1G, SACK1H, SNAPIN, TRIM14, USP7, USP9X, WDR11, WDR62, ZNF318
